Source: Rummagene, which extracts columns of genes from supplementary tables. Genes are given as human symbols even where the study used another organism, and not in the table's order.

Genes (2182): A2M, AAK1, ABCB9, ABCE1, ABHD2, ABI1, ABLIM1, ABRAXAS1, ACAD9, ACADM, ACAP1, ACAP2, ACAT2, ACOT13, ACP1, ACTB, ACTG1, ACTN1, ACTR2, ACTR3, ADAM10, ADAM17, ADAM19, ADD3, ADH5, ADI1, ADK, ADNP, ADSL, ADSS2, AEBP2, AFF1, AGO2, AGO3, AHNAK, AIDA, AIMP1, AIP, AKAP11, AKAP13, AKAP9, AKR1B1, AKT3, AKTIP, ALDH16A1, ALG13, AMY2B, ANAPC1, ANAPC5, ANK3, ANKFY1, ANKHD1, ANKHD1-EIF4EBP3, ANKLE2, ANKRA2, ANKRD10, ANKRD12, ANKRD13A, ANKRD36B, ANKRD36C, ANKRD40, ANKRD44, ANKRD49, ANP32B, ANP32E, ANTXR2, ANXA1, ANXA5, ANXA7, AP1G1, AP1G2, AP2B1, API5, APMAP, APOBEC3A, APOBEC3C, APOBEC3D, APOBEC3F, APOBEC3G, APOL2, APOL6, APOLD1, APRT, ARCN1, ARF1, ARF4, ARF5, ARF6, ARFGEF1, ARGLU1, ARHGAP12, ARHGAP25, ARHGAP30, ARHGAP45, ARHGAP9, ARHGDIA, ARHGEF1, ARHGEF3, ARHGEF6, ARID1B, ARID4A, ARID5B, ARL17B, ARL2BP, ARL4C, ARL5C, ARL6IP1, ARL6IP4, ARL8B, ARPC1B, ARPC3, ARRB2, ARRDC3, ASCC1, ASCC3, ASF1A, ASH1L, ASXL1, ASXL2, ATAD1, ATF7IP2, ATG10, ATG3, ATM, ATOSA, ATP11B, ATP2B1, ATP2B4, ATP5F1C, ATP5F1D, ATP5F1E, ATP5IF1, ATP5MC2, ATP5MC3, ATP5ME, ATP5MF, ATP5MF-PTCD1, ATP5MG, ATP5MJ, ATP5MK, ATP5PB, ATP5PD, ATP5PO, ATP6AP2, ATP6V0B, ATP6V0C, ATP6V1F, ATP8A1, ATP9B, ATR, ATXN1, ATXN2, ATXN7, AUP1, AZIN1, B3GAT2, B4GALT1, BACC1, BANF1, BAZ2A, BAZ2B, BBIP1, BCAS2, BCAS4, BCL11B, BCL2L2-PABPN1, BCLAF1, BCLAF1P2, BDP1, BECN1, BEST1, BHLHE40, BIN2, BIRC2, BIRC3, BIRC6, BLCAP, BLOC1S6, BLTP1, BOD1L1, BOLA2, BOLA2-SMG1P6, BOLA2B, BPTF, BRAF, BRD10, BRD2, BRD7, BROX, BRWD1, BSG, BTF3, BTG1, BTN3A1, BTN3A2, BUB3, BZW1, C11orf58, C11orf98, C12orf57, C12orf75, C15orf40, C16orf54, C18orf32, C19orf53, C1QBP, C1orf162, C1orf74, C21orf91, C2CD3, C2CD5, C2orf68, C5orf15, C6orf62, C6orf89, C9orf78, CAB39, CACYBP, CALCOCO2, CALM3, CAMK4, CAND1, CANX, CAPRIN1, CAPZA1, CAPZA2, CAPZB, CARD16, CARD8, CARMIL3, CASK, CASP1, CASP4, CASP8, CASP8AP2, CBFB, CBL, CBLB, CBLL1, CBX5, CCAR1, CCDC125, CCDC174, CCDC186, CCDC39, CCDC51, CCDC66, CCDC88C, CCDC91, CCDC93, CCL4, CCL4L2, CCL5, CCNC, CCND3, CCNDBP1, CCNE2, CCNI, CCNL1, CCNL2, CCR7, CCSER2, CCT2, CCT8, CCZ1, CCZ1B, CD164, CD2, CD226, CD247, CD27, CD28, CD37, CD3D, CD3G, CD4, CD40LG, CD47, CD48, CD55, CD58, CD6, CD63, CD69, CD74, CD82, CD84, CD96, CD99, CDC123, CDC14A, CDC26, CDC42EP3, CDC42SE1, CDC73, CDCA7, CDK11A, CDK12, CDK13, CDK17, CDK2AP2, CDK5RAP3, CDS2, CDV3, CEACAM21, CEBPZ, CELF1, CEMIP2, CENATAC, CENPC, CEP295, CEP350, CEP57, CEP78, CEP85L, CEPT1, CERKL, CFAP298-TCP10L, CFAP97, CFL1, CFLAR, CGGBP1, CHCHD2, CHCHD7, CHD1, CHD2, CHMP1B, CHMP5, CHORDC1, CHURC1, CHURC1-FNTB, CIAO1, CIB1, CIRBP, CIZ1, CKLF, CKLF-CMTM1, CLEC2B, CLEC2D, CLIP1, CLK1, CLK3, CLK4, CLNS1A, CLU, CMC2, CMPK1, CMTM7, CNN2, CNOT1, CNOT2, CNOT6L, CNOT7, CNOT8, CNP, CNPY2, CNST, COA1, COG1, COG5, COMMD1, COMMD6, COPA, COPB1, COPB2, COPE, COPS5, COPS6, COPS9, COPZ1, COQ10B, CORO1A, COTL1, COX14, COX17, COX19, COX20, COX4I1, COX5B, COX6A1, COX6B1, COX6C, COX7C, COX8A, COXFA4, CPNE1, CPSF2, CRBN, CREBZF, CRIP1, CRIPT, CRLF3, CS, CSDE1, CSKMT, CSNK1A1, CSNK2A2, CSPP1, CST7, CSTB, CSTF1, CSTF3, CTBP1, CTC1, CTDSP2, CTNNB1, CTR9, CTSA, CTSB, CTSC, CUL1, CUL3, CUL4A, CUL5, CUL9, CXCR3, CXCR4, CYCS, CYLD, CYP20A1, CYTH1, CYTIP, DAD1, DALRD3, DAZAP2, DBI, DCAF7, DCAF8, DCTN1, DDOST, DDT, DDTL, DDX1, DDX17, DDX18, DDX21, DDX24, DDX39A, DDX39B, DDX3X, DDX3Y, DDX47, DDX5, DDX50, DDX6, DDX60L, DEGS2, DEK, DENND2D, DENND4A, DENND4C, DENR, DGCR6, DGCR6L, DGKA, DGKE, DGLUCY, DGUOK, DHX36, DIABLO, DIAPH1, DIMT1, DIP2A, DIS3, DLD, DNAJA1, DNAJA2, DNAJB1, DNAJB14, DNAJB6, DNAJC10, DNAJC19, DNAJC2, DNAJC3, DNAJC7, DNAJC8, DOCK10, DOCK11, DOCK8, DOCK9, DPM1, DPY30, DPYD, DR1, DRAP1, DSTN, DTX3L, DYNC1H1, DYNC1I2, DYNLT1, DYRK1A, DYRK2, E2F5, EAPP, EDARADD, EDEM1, EDEM3, EED, EEF1A1, EEF1B2, EEF1D, EEF1G, EEF2, EEIG1, EFCAB14, EFTUD2, EHMT2, EID1, EIF1, EIF1B, EIF2A, EIF2AK2, EIF2S2, EIF2S3, EIF3A, EIF3C, EIF3CL, EIF3E, EIF3G, EIF3H, EIF3I, EIF3J, EIF3L, EIF3M, EIF4A1, EIF4A2, EIF4B, EIF4E, EIF4G2, EIF5, ELK4, ELOB, ELOC, ELOVL5, ELP2, EMB, EMC3, EMC4, EMC9, EMG1, EML4, EMP3, ENY2, EPC1, EPM2AIP1, EPRS1, EPSTI1, ERAP1, ERAP2, ERGIC3, ERH, ERICH1, ERLEC1, ERN1, ERO1A, ERP29, ERVK3-1, ESF1, ESYT2, ETNK1, ETS1, EVI2A, EXOC1, EXOSC10, EXOSC6, EXOSC8, EZH1, EZR, FAM107B, FAM111A, FAM120B, FAM133B, FANCD2, FARP1, FAS, FAU, FBXL20, FBXL5, FBXO11, FBXO7, FBXW2, FCMR, FCRL6, FDFT1, FDPS, FGD3, FGFR1OP2, FHIP2A, FKBP2, FKBP5, FLNA, FMC1-LUC7L2, FMNL1, FMO1, FNBP1, FNIP1, FOXK2, FOXN2, FOXN3, FOXP1, FRYL, FSCN3, FTH1, FTL, FTSJ3, FUNDC2, FUS, FXR1, FXYD5, FYB1, FYRD1, FYTTD1, G3BP1, G3BP2, GABARAP, GABARAPL2, GABBR1, GABPA, GANC, GAPDH, GAPVD1, GARIN2, GBP1, GBP2, GBP3, GBP4, GCC1, GCC2, GDPGP1, GFM2, GGA2, GGCX, GGNBP2, GHITM, GIGYF2, GIMAP1, GIMAP1-GIMAP5, GIMAP4, GIMAP5, GIMAP7, GIT2, GLIPR1, GLIPR2, GLOD4, GLRX, GLRX2, GLRX3, GLS, GNAI3, GNAS, GNB1, GNG2, GNL1, GNL3, GNLY, GOLGA4, GOLGA8A, GOLGA8B, GOLGB1, GOLM2, GOLPH3, GON4L, GOSR1, GPANK1, GPATCH11, GPATCH2L, GPBP1, GPBP1L1, GPCPD1, GPHRB, GPI, GPR15, GPR155, GPR171, GPR174, GPR183, GPR65, GPS2, GPSM3, GPX4, GRAMD1C, GRSF1, GSTK1, GSTP1, GTF2H2, GTF2I, GTF3A, GTPBP4, GUK1, GYPC, GZMA, GZMH, GZMK, H2AZ2, H3-3A, H3-3B, H3-5, H4C3, HADHA, HAPSTR1, HBP1, HBS1L, HCLS1, HCST, HDDC2, HDLBP, HEATR1, HEATR5B, HELZ, HERC1, HERC4, HERC6, HERPUD1, HERPUD2, HEXB, HEXIM1, HFE, HGS, HIF1A, HIGD2A, HIKESHI, HINT1, HIPK1, HIVEP2, HLA-A, HLA-B, HLA-C, HLA-DPA1, HLA-DPB1, HLA-DQB1, HLA-DRA, HLA-DRB1, HLA-DRB5, HLA-E, HLA-F, HLA-G, HM13, HMGB2, HMGN1, HMGN3, HNRNPA1, HNRNPA1L2, HNRNPA1L3, HNRNPA2B1, HNRNPA3, HNRNPD, HNRNPDL, HNRNPK, HNRNPL, HNRNPLL, HNRNPM, HNRNPU, HNRNPUL2, HOPX, HSBP1, HSP90B1, HSPA4, HSPA4L, HSPA9, HSPD1, HSPE1-MOB4, HTATIP2, HUWE1, HYOU1, HYPK, IAH1, IARS1, IBTK, ICAM2, ICAM3, ICOS, ID2, IDS, IER2, IER3IP1, IFI44L, IFI6, IFIT1, IFIT2, IFIT3, IFITM1, IFITM3, IFT25, IFT38, IGBP1, IGF2R, IGFLR1, IKZF1, IKZF3, IL10RA, IL24, IL2RG, IL6ST, IL7R, ILF2, IMMP1L, INO80D, INPP4B, INPP5D, INTS6, INTS8, IQGAP1, IQGAP2, IRAK4, IRF1, IRF2BP2, ISG15, ISG20, IST1, ITCH, ITGA4, ITGAL, ITGB1, ITGB2, ITK, ITM2A, ITM2B, ITSN2, IVNS1ABP, JADE2, JAK1, JAK3, JAML, JHY, JMJD1C, JPT1, JSRP1, JTB, KANSL1, KANTR, KARS1, KAT2B, KAT6A, KAT6B, KAT7, KBTBD2, KCP, KCTD2, KCTD20, KDELR3, KDM3A, KDM5A, KDM5B, KDM5D, KDSR, KIAA0586, KIF2A, KIFC1, KLC1, KLF12, KLF13, KLF6, KLHDC2, KLHL24, KLRB1, KMT2A, KPNA5, KPNA6, KPNB1, KRI1, KRIT1, KRR1, KRT10, KRTCAP2, KTN1, LAMP2, LAMTOR1, LAMTOR2, LAMTOR5, LAPTM4A, LAPTM5, LARP1, LARP7, LARS1, LATS1, LBH, LBHD1, LBR, LCOR, LDHA, LDHB, LDLRAP1, LEF1, LENG8, LGALS1, LGALS3, LGALS8, LIMD2, LIMS1, LIMS3, LIMS4, LITAF, LIX1L, LMBRD1, LNPEP, LPAR6, LPIN1, LPIN2, LRBA, LRRC37A, LRRC37A2, LRRC37A3, LRRC58, LRRC75A, LRRC8C, LRRFIP1, LRRN3, LSM3, LSM8, LSP1, LTAP1, LTB, LUC7L, LY6E, LYAR, LYSMD2, M6PR, MACF1, MAD1L1, MAF, MAL, MALT1, MAMDC4, MAML1, MAN2A1, MAP1LC3B, MAP1LC3B2, MAP3K1, MAP3K2, MAP3K5, MAP4K1, MAPK1IP1L, MAPK8IP3, MARCHF6, MARCHF7, MARK3, MAT2A, MAT2B, MATR3, MBD5, MBNL1, MBP, MCL1, MCM3AP, MCUB, MDFIC, MDH1, MDH2, MDM4, MEAF6, MECP2, MED1, MED13, MED13L, MED23, MED28, MED6, MESD, MFSD11, MFSD8, MGA, MGAT4A, MGST3, MICA, MICB, MICOS10, MICOS10-NBL1, MICU2, MIER1, MIS18BP1, MITD1, MKLN1, MKRN2, MLLT10, MLLT3, MLLT6, MMACHC, MOB3A, MON2, MORC3, MPC1, MPHOSPH8, MPZL3, MR1, MRNIP, MROH8, MRPL20, MRPL3, MRPL33, MRPL34, MRPL51, MRPL57, MRPL9, MRPS18C, MRPS21, MRPS24, MRPS6, MSL3, MSN, MT-ATP6, MT-ATP8, MT-CO1, MT-CO2, MT-CO3, MT-CYB, MT-ND1, MT-ND2, MT1X, MT2A, MTDH, MTERF4, MTMR2, MTO1, MTPN, MX1, MX2, MXD3, MYH9, MYL12BP2, MYL5, MYO19, MYO1F, MYSM1, N4BP1, N4BP2L2, NAA35, NAA50, NABP1, NACA, NACA2, NAE1, NAMPT, NAP1L1, NAP1L4, NAPA, NBEAL1, NBL1, NBPF1, NBPF10, NBPF11, NBPF14, NBPF15, NBPF19, NBPF20, NBPF26, NBPF8, NBPF9, NBR1, NCBP2, NCBP2L, NCK1, NCKAP1L, NCOA1, NCOA3, NCOR1, NCOR2, NDEL1, NDFIP1, NDUFA1, NDUFA10, NDUFA12, NDUFA13, NDUFA2, NDUFA5, NDUFA6, NDUFAF6, NDUFB1, NDUFB10, NDUFB2, NDUFB4, NDUFB6, NDUFB7, NDUFB8, NDUFC1, NDUFC2, NDUFC2-KCTD14, NDUFS2, NDUFS3, NDUFS5, NDUFS6, NDUFV2, NEDD8, NELL2, NEMF, NF1, NFAT5, NFATC2, NFE2L2, NFIA, NFKBIA, NGDN, NHERF1, NHSL2, NIBAN1, NIN, NKAPD1, NKG7, NKTR, NLRC5, NME1-NME2, NME2, NMRK1, NMT2, NNT, NOC3L, NOL7, NONO, NOP10, NOP16, NOP53, NOSIP, NOTCH2, NOTCH2NLA, NOTCH2NLC, NPC2, NPEPPS, NPHP3, NPIPA1, NPIPA2, NPIPA3, NPIPA5, NPIPA7, NPIPA8, NPIPA9, NPIPB11, NPIPB12, NPIPB13, NPIPB2, NPIPB3, NPIPB4, NPIPB5, NPM1, NR1D2, NR3C1, NRBP1, NRDC, NRDE2, NSA2, NSD3, NSF, NSRP1, NSUN5, NUCB2, NUCLEOLIN, NUDC, NUDT4, NUDT5, NUFIP2, NUP160, NUP214, NUP42, NUP50, NUP54, NUP88, NUP98, NXF1, OAS1, OAS2, OAS3, OASL, OAZ1, OCIAD1, OCIAD2, OFD1, OGA, OGT, OPHN1, OPTN, OR10G2, OR10G3, OR4F3, ORC4, ORMDL1, ORMDL2, OSBPL2, OSBPL8, OSBPL9, OSER1, OTUB1, OTUD4, P2RY11, P4HB, PA2G4, PABPC1, PABPN1, PAFAH1B1, PAG1, PAIP2, PAK2, PANK3, PARK7, PARN, PARP1, PARP11, PARP14, PARP15, PARP4, PARP8, PARP9, PASK, PATL2, PAXBP1, PBDC1, PBRM1, PBXIP1, PCBD2, PCBP1, PCBP2, PCED1B, PCF11, PCID2, PCM1, PCMTD1, PCMTD2, PCNP, PCNX2, PCNX4, PCP2, PCSK7, PDCD4, PDCD6, PDCD6IP, PDE3B, PDE4DIP, PDE7A, PDHB, PDIA3, PDIA6, PDK1, PDS5B, PEDS1-UBE2V1, PET100, PEX2, PEX3, PFDN5, PGK1, PHC1, PHC3, PHF11, PHF3, PHIP, PHKB, PHKG1, PHPT1, PHTF2, PIBF1, PICALM, PIGB, PIGC, PIK3CD, PIK3CG, PIK3R1, PIKFYVE, PIM2, PIP4K2A, PIP4P1, PLAAT4, PLAC8, PLEKHA1, PLEKHA3, PLEKHA4, PLLP, PLP2, PLRG1, PLSCR1, PLTP, PLXNB3, PMPCB, PMS1, PNISR, PNN, PNP, PNRC1, PNRC2, POGK, POLR1C, POLR1D, POLR2A, POLR2B, POLR2E, POLR2G, POLR2I, POLR2J, POLR2J2, POLR2J3, POLR2K, POLR2L, POM121, POM121C, POMP, POTEE, POTEI, POTEJ, POTEM, PPA1, PPA2, PPDPF, PPHLN1, PPIA, PPIAL4G, PPIAP40, PPIAP59, PPIB, PPIG, PPIP5K2, PPM1K, PPP1CB, PPP1CC, PPP1R11, PPP1R12A, PPP1R18, PPP1R2, PPP2R1A, PPP2R3C, PPP3CA, PPP3CC, PPP4R3A, PPP6R1, PPP6R3, PPT1, PPTC7, PPWD1, PQBP1, PRDM1, PRDM2, PRDX2, PRDX3, PRDX5, PRDX6, PRELID1, PRELID3B, PRG4, PRH1, PRKAA1, PRKACB, PRKAR1A, PRKCB, PRKCH, PRKDC, PRNP, PRP4K, PRPF38B, PRPF39, PRPF40A, PRPF6, PRPF8, PRR13, PRR29, PRR33, PRRC2A, PRRC2C, PSIP1, PSMA1, PSMA3, PSMA4, PSMA7, PSMB1, PSMB10, PSMB2, PSMB3, PSMB8, PSMB9, PSMC2, PSMC6, PSMD11, PSMD13, PSMD4, PSMD6, PSME1, PSME2, PSME3, PSME4, PTAR1, PTBP1, PTBP3, PTCD1, PTEN, PTMA, PTP4A1, PTPN2, PTPN22, PTPN4, PTPRC, PTPRCAP, PUM1, PUM2, PXN, PYHIN1, PYROXD1, PZP, R3HDM2, RAB14, RAB21, RAB27A, RAB29, RAB2A, RAB37, RAB3GAP2, RAB5B, RAB6A, RAB6C, RAB7A, RAB8A, RABEP1, RAC2, RACK1, RAD17, RAD21, RAD50, RAD9A, RAF1, RALGAPA1, RAN, RANBP2, RANBP9, RAP1A, RAP1B, RAP1GDS1, RAP2B, RAPGEF6, RASA1, RASA2, RASGRP1, RASSF3, RASSF5, RB1CC1, RBBP4, RBBP6, RBCK1, RBIS, RBL2, RBM12, RBM17, RBM23, RBM25, RBM26, RBM27, RBM3, RBM4, RBM4B, RBM6, RBMXL1, RBPJ, RBX1, RC3H1, RC3H2, RCAN3, RCBTB2, RCOR3, RCSD1, RECQL, REEP5, RELA, RER1, RERE, RESF1, REST, RETREG2, RETSAT, REV1, REV3L, RFC4, RGCC, RGPD1, RGPD2, RGPD3, RGPD4, RGPD5, RGPD6, RGPD8, RGS1, RGS10, RGS14, RHOA, RHOF, RHOG, RHOH, RICTOR, RIGI, RIPOR2, RLIM, RMC1, RMDN1, RNASEK, RNASET2, RNF111, RNF114, RNF149, RNF19A, RNF216, RNF39, RNF7, RNMT, RNPC3, RNPS1, RO60, ROCK1, ROMO1, RORA, RPA1, RPAP2, RPAP3, RPF1, RPL10, RPL10A, RPL11, RPL12, RPL13A, RPL14, RPL15, RPL19, RPL21, RPL22, RPL23, RPL23A, RPL24, RPL26, RPL27, RPL27A, RPL28, RPL29, RPL3, RPL30, RPL31, RPL32, RPL34, RPL35, RPL35A, RPL36, RPL36A, RPL36A-HNRNPH2, RPL36AL, RPL37, RPL37A, RPL38, RPL39, RPL39L, RPL41, RPL5, RPL7, RPL7A, RPL7L1, RPL9, RPLP0, RPN2, RPS10, RPS10-NUDT3, RPS11, RPS12, RPS13, RPS14, RPS15, RPS15A, RPS16, RPS18, RPS19, RPS20, RPS21, RPS23, RPS24, RPS25, RPS26, RPS27, RPS27A, RPS27L, RPS28, RPS29, RPS3, RPS3A, RPS4X, RPS4Y1, RPS5, RPS6, RPS6KA5, RPS9, RPSA, RSAD2, RSBN1, RSL1D1, RSL24D1, RSRC1, RSRC2, RSRP1, RSU1, RTRAF, RUBCN, RUFY2, RUNX3, S100A10, S100A11, S100A4, S100PBP, S1PR1, SACM1L, SAMD3, SAMD4B, SAMD9, SAMSN1, SAR1A, SARAF, SARS1, SASH3, SAT1, SATB1, SBNO1, SCAMP2, SCAND1, SCFD1, SCML4, SCNM1, SDAD1, SDHA, SDHD, SEC11C, SEC22B, SEC22C, SEC31A, SEC61A2, SEC61B, SEC62, SECISBP2, SEL1L, SELENOF, SELENOH, SELENOW, SELL, SELPLG, SEM1, SEMA4D, SENP5, SENP6, SENP7, SEPTIN1, SEPTIN6, SEPTIN7, SEPTIN9, SERBP1, SERINC1, SERINC3, SERINC5, SERPINB1, SERPINB9, SET, SETD2, SETD5, SF1, SF3A1, SF3B1, SF3B2, SF3B3, SF3B4, SFPQ, SFT2D1, SFT2D2, SFXN1, SH2D1A, SH3BGRL, SH3BGRL3, SH3D19, SH3GLB1, SH3KBP1, SHFL, SHISA5, SHPRH, SIN3A, SIRAL2, SKAP1, SKIC3, SKIL, SLA, SLAMF1, SLC20A1, SLC25A20, SLC25A3, SLC25A5, SLC25A6, SLC2A14, SLC2A3, SLC30A7, SLC35F2, SLC38A1, SLC38A2, SLC39A10, SLC39A9, SLC3A2, SLC44A2, SLC4A7, SLC5A3, SLF1, SLF2, SLFN12L, SLFN14, SLFN5, SLIRP, SLTM, SLU7, SMAD2, SMAD3, SMAD4, SMAD5, SMARCA2, SMARCA5, SMARCC2, SMARCE1, SMC4, SMC5, SMCHD1, SMDT1, SMIM12, SMIM14, SMIM26, SMIM7, SMN1, SMN2, SMURF2, SNAP23, SNAPC3, SNAPC5, SND1, SNRK, SNRNP27, SNRPA1, SNRPB2, SNRPG, SNRPN, SNTB2, SNU13, SNURF, SNW1, SNX14, SNX17, SNX19, SNX20, SNX22, SNX32, SNX5, SNX6, SOD1, SORL1, SOS1, SP110, SP140, SP140L, SPCS1, SPCS2, SPDYA, SPG11, SPOCK2, SPTAN1, SQSTM1, SRGAP2, SRGAP2B, SRGAP2C, SRGN, SRI, SRP14, SRP19, SRP72, SRP9, SRPK2, SRRM2, SRSF10, SRSF11, SRSF2, SRSF3, SRSF5, SRSF6, SRSF7, SS18, SS18L2, SSB, SSBP1, SSH1, SSR1, SSR3, SSR4, SSU72, ST3GAL1, ST6GAL1, ST8SIA4, STAG2, STAG3, STARD5, STAT1, STAT2, STAT3, STAT4, STAT5B, STAT6, STK17A, STK17B, STK24, STK26, STK38, STMP1, STOM, STT3B, STX16, STX17, STX2, STXBP3, SUB1, SUMF2, SUMO1, SUMO2, SUMO3, SUPT16H, SUPT20H, SUPT5H, SVIP, SYAP1, SYF2, SYNC, SYNCRIP, SYNE1, SYNRG, SYPL1, SYTL2, SYVN1, TAB2, TACC1, TAF10, TAF12, TAF1D, TAF2, TAF5, TAF7, TAGLN2, TALDO1, TANK, TAOK1, TAOK3, TAP1, TAP2, TAPBP, TAPBPL, TARDBP, TASOR, TASOR2, TATDN1, TAX1BP1, TBCB, TBCC, TBCD, TBCK, TBL1XR1, TC2N, TCAF2, TCEA1, TCF7, TEAD2, TENT2, TES, TESPA1, TFG, TGDS, TGFBR2, TGOLN2, THADA, THAP5, THEM4, THEMIS, THOC2, THOC3, THRAP3, THTPA, THUMPD1, THYN1, TIA1, TIMM8B, TIMP1, TIPIN, TLE4, TLE5, TLK1, TLK2, TLN1, TM9SF2, TM9SF3, TMA7, TMC6, TMC8, TMED2, TMED4, TMEM107, TMEM120B, TMEM131, TMEM161B, TMEM167A, TMEM170A, TMEM181, TMEM200B, TMEM209, TMEM219, TMEM223, TMEM230, TMEM258, TMEM43, TMEM50A, TMEM50B, TMEM59, TMEM70, TMEM87A, TMEM9B, TMF1, TMOD3, TMSB10, TMSB4X, TMSB4Y, TMTC4, TMX3, TMX4, TNFAIP3, TNFAIP8, TNFRSF10A, TNFSF10, TNFSF13B, TNFSF8, TNKS2, TNPO1, TNRC6B, TNRC6C, TOMM20, TOMM5, TOP2B, TOPORS, TOR1AIP1, TOR1AIP2, TOX4, TPM4, TPP2, TPRG1, TPT1, TRA2A, TRA2B, TRABD2A, TRAF3IP3, TRANK1, TRAPPC10, TRAPPC2, TRAPPC5, TRAPPC8, TRAT1, TRIM13, TRIM22, TRIM33, TRIM38, TRIM56, TRIM69, TRIP11, TRIP12, TRMT5, TRNT1, TRPM7, TRRAP, TSC22D3, TSNAX, TSPAN14, TSPYL1, TSTD1, TSTD3P, TTC1, TTC17, TTC19, TTC21A, TTC3, TTC39C, TTN, TUBA1A, TUBA1B, TUBA1C, TUBA4A, TUBA4B, TUBB, TUBGCP2, TUG1, TULP4, TUT4, TUT7, TVP23B, TVP23C, TXN, TXNDC12, TXNDC17, TXNDC9, TXNIP, TXNRD1, TYW1, TZMP1, U2SURP, UBA1, UBA3, UBA6, UBAP2L, UBB, UBE2B, UBE2D2, UBE2D3, UBE2L6, UBE2N, UBE2R2, UBE2V1, UBE4A, UBQLN2, UBR2, UBR4, UBR5, UBXN1, UBXN11, UBXN4, UCP2, UFC1, UFL1, UHMK1, UHRF2, UPF2, UPF3B, UPK3BL1, UQCR10, UQCR11, UQCRB, UQCRC2, UQCRFS1, UQCRH, UQCRHL, URGCP-MRPS24, USP10, USP16, USP20, USP3, USP33, USP34, USP48, USP8, USP9X, USP9Y, UTP23, UTP6, UTRN, UTY, UXT, VAMP2, VAPA, VCF1, VCP, VDAC1, VDAC2, VIM, VKORC1, VMP1, VPS13A, VPS13C, VPS13D, VPS26A, VPS28, VPS29, VPS35, VPS36, VPS45, VPS4B, VPS53, WAC, WASF2, WASHC1, WASHC4, WBP11, WBP2, WDR26, WDR33, WDR37, WDR38, WDR6, WDR83, WDR83OS, WIPF1, WNK1, WSB1, WTAP, WWC3, WWP1, XAF1, XBP1, XCL1, XCL2, XPC, XPO1, XPO6, XRCC5, XRCC6, XRN1, YBX1, YIPF4, YME1L1, YPEL1, YPEL5, YTHDC1, YTHDC2, YWHAB, YWHAQ, YWHAZ, YY1, ZBED5, ZBED6, ZBTB1, ZBTB20, ZBTB25, ZBTB38, ZBTB44, ZC3H11A, ZC3H11B, ZC3H13, ZC3H4, ZC3HAV1, ZCRB1, ZFC3H1, ZFP14, ZFP36, ZFP36L1, ZFX, ZMAT3, ZMYND11, ZNF101, ZNF106, ZNF107, ZNF121, ZNF146, ZNF207, ZNF217, ZNF224, ZNF24, ZNF253, ZNF277, ZNF28, ZNF292, ZNF320, ZNF33A, ZNF33B, ZNF397, ZNF429, ZNF43, ZNF431, ZNF451, ZNF48, ZNF492, ZNF493, ZNF506, ZNF512, ZNF525, ZNF578, ZNF589, ZNF626, ZNF638, ZNF655, ZNF681, ZNF683, ZNF706, ZNF708, ZNF714, ZNF737, ZNF740, ZNF761, ZNF766, ZNF780B, ZNF791, ZNF808, ZNF813, ZNF83, ZNF888, ZNF90, ZNF91, ZNF92, ZNF93, ZNFX1, ZNG1A, ZNG1B, ZNG1E, ZNG1F, ZNHIT1, ZNHIT3, ZRANB2, ZRSR2, ZYX
Column: 41467_2023_44020_MOESM8_ESM.xlsx-markers_MAST_Tat-Gene_ID
Caption: In line with the micro-array data on bulk CD4 T cells (Supplementary Fig. **5**)  Supplementary Data 5

Paper: PMC10728105 (part 4 of 4)
